Gene lists read by software from the paper's tables and supplementary files (Rummagene). Names were converted to human gene symbols, whatever the organism studied; row order is not kept.

Genes (24): ANKRD22, ARAP3, BBS2, BRI3BP, CALHM6, CASP1, CASP4, COQ8A, CXCL10, ESYT1, ETV7, FCMR, GBP5, IDO1, MRPL44, MT1G, PARP9, PCBP2, POMP, SGK1, UBE2L6, VEZT, XRN1, ZNF395
Column: 1471-2334-14-314.nxml--SYMBOL
Caption: adults vaccinated with the same regime: a BCG prime followed by an MVA85A boost [23,**4**]  Comparison of differentially expressed genes in South African infants and UK adults post-MVA85ASYMBOLCXCL10ANKRD22INDOGBP5IDO1FCGR1CLOC400759FAM26FXRN1PARP9UBE2L6SGK1CABC1CARD17CASP1MRPL44ZNF395ETV7CASP4PCBP2FAIM3

Genes (16): AIM2, ANKRD22, CD38, CEACAM1, CXCL10, CXCL9, GBP1, GBP4, GBP5, IFNG, LAP3, PARP14, PSME2, STAT1, TAP1, WARS1
Column: 1471-2334-14-314.nxml--Vaccinated_infants_day_28-_day-7

Genes (21): CCL8, CXCL10, CXCL9, EPSTI1, FBXO6, GBP1, GBP4, GBP5, IFI35, IFIT3, IFNG, P2RX7, PARP14, PARP9, PLA2G4C, PSME2, PTER, SAMD9L, STAT1, UBE2L6, WARS1
Column: 1471-2334-14-314.nxml--Unnamed_4

Genes (17): ANKRD22, CALHM6, CASP1, CASP4, COQ8A, CXCL10, ETV7, FCMR, GBP5, IDO1, MRPL44, PARP9, PCBP2, SGK1, UBE2L6, XRN1, ZNF395
Column: 1471-2334-14-314.nxml--Unnamed_0

Paper: PMC4061512
